Paper: PMC5995415
Source: Rummagene, which extracts columns of genes from supplementary tables. Genes are given as human symbols even where the study used another organism, and not in the table's order.

Column: ott-11-3345.nxml--Symbol
Caption: change in expression in PC-1.0 cell line including PGAM1, HSPE1, WASF1, RPS27L, and MAK16. **Table 2**  List of top five downregulated proteins in PC-1.0 cells with >1.5-fold change in expressionPDIA3CALRLAMC1FGD4LRPAP1
Genes (5): PDIA3, FGD4, CALR, LAMC1, LRPAP1
